Paper: PMC5316867
Gene lists read by software from the paper's tables and supplementary files (Rummagene). Names were converted to human gene symbols, whatever the organism studied; row order is not kept.

Column: ncomms14418-s3.xlsx-Supplementary_Data_2-Unnamed_2
Caption: Supplementary Data 2Summary of allele-specific protein binding events
Genes (413): ACOT9, ACTBL2, ACTL6A, ACTN4, ACTR2, ALDOA, ALPG, ANXA1, ANXA4, AP2B1, APEX1, APOBEC3C, ARGLU1, ARID3A, ARID3B, ARPC1B, ASPH, ATF1, ATF7, ATP5F1B, BACH1, BANF1, BAP1, BCL11B, BCLAF1, BHLHE40, BHLHE41, BLM, BMS1, BRD3, BRD4, C19orf53, CAPZA2, CAVIN1, CBFB, CCNL1, CCT6B, CDC40, CDC42, CDK1, CDK11B, CDK9, CDX2, CEBPB, CFL1, CGGBP1, CHD1, CHMP2B, CKMT1A, CLIC1, CNBP, CPSF1, CPT1A, CSDE1, CSNK1A1, CTCF, CTNNA1, CTNNB1, CTTN, CXXC1, DDB1, DDB2, DDX1, DDX17, DEAF1, DEK, DHX9, DLD, DNAJC9, DNTTIP1, DNTTIP2, DSTN, DYNLL2, E4F1, EEF2, EHF, EHMT1, EHMT2, ELF1, ELF2, EMD, ENO1, ENY2, EP300, EPB41L1, EPHA2, ERCC3, ERF, ERI1, ERLIN1, ESRRA, ESYT2, ETV6, FEN1, FLII, FLOT1, FOSL1, FOSL2, FOXA1, FOXA2, FOXC1, FOXD2, FOXJ3, FOXK1, FOXK2, FOXP4, FUBP1, GATA2, GATA6, GNAI2, GNL3, GRHL2, GTF2I, GTF2IRD1, GTF3C1, GTF3C2, GTF3C3, GTF3C4, GTF3C5, GTPBP2, H1-4, HADHA, HADHB, HDAC1, HDAC2, HIC1, HMGB2, HMGB3, HMGN4, HNF1A, HNF4A, HNF4G, HOXB9, HOXD8, HSD17B10, HSPE1, INO80, INTS3, INTS5, INTS6, IQGAP2, IRF2, ITGA6, JUN, JUNB, JUND, KDM1A, KLF12, KLF13, KLF16, KLF3, KLF4, KLF5, KPNB1, KRT2, LAMB3, LAMTOR3, LCOR, LIG3, LRRFIP2, MAFF, MAP4, MARK2, MAX, MAZ, MBD4, MCCC2, MDH2, MED1, MGA, MGME1, MIDEAS, MLXIPL, MNT, MRPL4, MRPL48, MRPS10, MRPS11, MSANTD2, MSL2, MTDH, MTERF1, MTF1, MTFMT, MUTYH, MVP, MYH10, MYL6B, MYO5B, MYO6, NCOA5, NEBL, NFATC1, NFIA, NFIB, NFIC, NFIX, NFYA, NFYB, NFYC, NGDN, NMNAT1, NOC3L, NPM1, NR2C1, NR2C2, NTHL1, NUP155, NUP62, OGT, OVOL2, PARP1, PATZ1, PCCA, PCCB, PDF, PDIA3, PELO, PES1, PFKP, PFN1, PFN2, PGAM5, PGK1, PKM, PNKP, POF1B, POLR1A, POLR1B, POLR1C, POLR1E, POLR1G, POLR2E, POLR2F, POLR2H, POLRMT, POP7, POU2F1, PPIA, PPIB, PPP1CB, PPP1CC, PRC1, PRDM1, PRDM10, PRPF38A, PRPF40A, PSIP1, PURA, PURB, RAB10, RAB1A, RAB7A, RACGAP1, RANBP1, RANGAP1, RBBP6, RBPJ, RCC1, RCL1, RCOR1, RCOR3, RDX, RECQL, REPIN1, RFC2, RFC4, RFX1, RFX5, RMP64, RPA1, RPA2, RPA3, RPL26L1, RPL32, RPL36AL, RPL7L1, RPS10, RPS27, RPS27A, RPS29, RRBP1, RREB1, RRP1, RSBN1, RSL24D1, RSRC1, RSRC2, RTCB, RUNX1, RUNX2, RUVBL1, RUVBL2, S100A11, S100A6, S100P, SAMD1, SAP30BP, SATB2, SCRIB, SERBP1, SERPINB5, SETX, SMARCA4, SMARCAL1, SMARCC1, SMARCC2, SMARCE1, SMC4, SMU1, SOX13, SP1, SP2, SP3, SP4, SPON1, SPTBN1, SPTY2D1, SREK1, SRPK1, SRSF2, STAG2, SUB1, SYMPK, TAF4, TAF9, TAF9B, TARDBP, TASOR, TCF7L2, TCOF1, TEAD1, TEAD3, TEFM, TERF2, TFAM, TFAP2A, TFAP4, TFCP2, THAP1, THAP11, TIGD1, TIMM8A, TINF2, TMEM33, TOP1, TOP1MT, TOP2B, TPM4, TRIM28, TRMT6, TRMT61A, TXN, UBP1, UBTF, UHRF1, USF2, USP3, VEZF1, VIRMA, WASF2, WDR33, WDR82, WIZ, WRN, XRCC1, XRCC5, XRCC6, XRN2, YAP1, YBX1, YWHAB, YWHAE, YWHAG, YWHAH, YWHAZ, YY1, ZBED5, ZBTB10, ZBTB17, ZBTB2, ZBTB7A, ZBTB7B, ZBTB9, ZCCHC8, ZCCHC9, ZFP62, ZFP91, ZFX, ZFY, ZIC5, ZKSCAN1, ZKSCAN8, ZNF143, ZNF148, ZNF24, ZNF281, ZNF316, ZNF384, ZNF395, ZNF48, ZNF579, ZNF580, ZNF581, ZNF629, ZNF639, ZNF644, ZNF691, ZNF740, ZNF746, ZNF768, ZSCAN21, ZSCAN25

Column: ncomms14418-s4.xlsx-Supplementary_Data_3-Supplementary_Data_3_A_list_of_transcription_factors_TFs_and_RNA_binding_proteins
Caption: Supplementary Data 3A list of transcription factors (TFs) and RNA binding proteins
Genes (2400): A1CF, AARS1, AARS2, ACIN1, ACO1, ACTL6A, ACTN1, ADAR, ADNP, ADNP2, AEBP2, AFF1, AFF2, AFF3, AFF4, AGFG1, AGO1, AGO2, AHR, AHRR, AIMP1, AIRE, AKAP1, AKAP17A, ALKBH8, ALX1, ALX3, ALX4, ALYREF, ANHX, ANKHD1, ANKRD17, APEX1, APEX2, APOBEC3B, APOL2, APTX, AR, ARGFX, ARID2, ARID3A, ARID3B, ARNT, ARNT2, ARX, ASCC1, ASCL1, ASCL2, ASCL3, ASCL4, ASCL5, ATF1, ATF2, ATF3, ATF4, ATF5, ATF6, ATF6B, ATF7, ATMIN, ATOH1, ATOH7, ATOH8, ATRX, ATXN2, BACH1, BACH2, BARD1, BARHL1, BARHL2, BARX1, BARX2, BATF, BATF2, BATF3, BAZ1A, BAZ2A, BAZ2B, BBX, BCL11A, BCL11B, BCL6, BCL6B, BDP1, BHLHA15, BHLHA9, BHLHE22, BHLHE23, BHLHE40, BHLHE41, BICC1, BMAL1, BMAL2, BNC1, BNC2, BOLL, BPTF, BSX, CALR, CAMTA1, CAMTA2, CARF, CARHSP1, CARS1, CBFB, CBLL2, CBX6, CBX8, CC2D1A, CC2D1B, CCAR1, CDC5L, CDK9, CDKN2AIP, CDX1, CDX2, CDX4, CEBPA, CEBPB, CEBPD, CEBPE, CEBPG, CELF1, CELF2, CELF3, CELF4, CELF5, CELF6, CENPB, CERS2, CERS3, CERS4, CERS5, CERS6, CHERP, CHTOP, CHURC1, CIC, CIRBP, CLASRP, CLOCK, CLP1, CLTC, CNBP, CNOT1, CNOT4, CNP, CPEB1, CPEB2, CPEB3, CPEB4, CPSF2, CPSF3, CPSF4, CPSF4L, CPSF6, CPSF7, CREB1, CREB3, CREB3L1, CREB3L2, CREB3L3, CREB3L4, CREB5, CREBBP, CREBL2, CREBRF, CREBZF, CREM, CRNKL1, CRX, CSDC2, CSDE1, CSRNP1, CSRNP2, CSRNP3, CSTF1, CSTF2, CSTF2T, CSTF3, CTCF, CTCFL, CTNNB1, CTNND1, CUX1, CUX2, CWC15, CWC22, DACH1, DACH2, DARS2, DAZ1, DAZ2, DAZ3, DAZ4, DAZAP1, DAZL, DBP, DBX1, DBX2, DDIT3, DDX1, DDX10, DDX11, DDX17, DDX18, DDX19A, DDX19B, DDX21, DDX24, DDX28, DDX31, DDX39B, DDX3Y, DDX41, DDX42, DDX43, DDX46, DDX47, DDX49, DDX50, DDX51, DDX52, DDX53, DDX55, DDX56, DDX59, DDX6, DEAF1, DGCR8, DGKQ, DHX15, DHX30, DHX34, DHX36, DHX57, DHX8, DHX9, DIMT1, DIS3, DIS3L, DIS3L2, DKC1, DLX1, DLX2, DLX3, DLX4, DLX5, DLX6, DMBX1, DMRT1, DMRT2, DMRT3, DMRTA1, DMRTA2, DMRTB1, DMRTC2, DMTF1, DNAJC17, DNAJC21, DND1, DNMT3A, DNMT3B, DNMT3L, DPF2, DPPA5, DPRX, DRGX, DROSHA, DUS2, DUS3L, DUSP11, DUX1, DUX3, DUX4, DUX5, DUXA, DXO, DZIP1, DZIP1L, E2F1, E2F2, E2F3, E2F4, E2F5, E2F6, E2F7, E2F8, E4F1, EARS2, EBF1, EBF2, EBF3, EBF4, ECD, EDC3, EDF1, EEFSEC, EGR1, EGR2, EGR3, EGR4, EHF, EIF2A, EIF2AK2, EIF2S1, EIF2S2, EIF3B, EIF3G, EIF4A1, EIF4A3, EIF4B, EIF4H, EIF5A, ELAVL1, ELAVL2, ELAVL3, ELAVL4, ELF1, ELF2, ELF3, ELF4, ELF5, ELK1, ELK3, ELK4, EMG1, EMX1, EMX2, EN1, EN2, ENO1, ENOX1, ENOX2, ENY2, EOMES, EP300, EPAS1, ERAL1, ERCC3, ERF, ERG, ERI1, ERI2, ESR1, ESR2, ESRP1, ESRP2, ESRRA, ESRRB, ESRRG, ESX1, ETF1, ETS1, ETS2, ETV1, ETV2, ETV3, ETV3L, ETV4, ETV5, ETV6, ETV7, EVX1, EVX2, EWSR1, EXOSC1, EXOSC10, EXOSC2, EXOSC3, EXOSC5, EXOSC6, EXOSC7, EXOSC9, FAM120A, FAM170A, FARS2, FARSA, FARSB, FAU, FBL, FBLL1, FBP2, FBXO41, FERD3L, FEV, FEZF1, FEZF2, FIGLA, FIP1L1, FIZ1, FLI1, FMR1, FOS, FOSB, FOSL1, FOSL2, FOXA1, FOXA2, FOXA3, FOXB1, FOXB2, FOXC1, FOXC2, FOXD1, FOXD2, FOXD3, FOXD4, FOXD4L1, FOXD4L3, FOXD4L4, FOXD4L5, FOXD4L6, FOXE1, FOXE3, FOXF1, FOXF2, FOXG1, FOXH1, FOXI1, FOXI2, FOXI3, FOXJ1, FOXJ2, FOXJ3, FOXK1, FOXK2, FOXL1, FOXL2, FOXM1, FOXN1, FOXN2, FOXN3, FOXN4, FOXO1, FOXO3, FOXO4, FOXO6, FOXP1, FOXP2, FOXP3, FOXP4, FOXQ1, FOXR1, FOXR2, FOXS1, FUBP1, FUBP3, FUS, FXR1, FXR2, FYTTD1, G3BP1, G3BP2, GABPA, GABPB1, GAPDH, GAR1, GATA1, GATA2, GATA3, GATA4, GATA5, GATA6, GATAD1, GATAD2A, GATAD2B, GBX1, GBX2, GCFC2, GCM1, GCM2, GEMIN5, GFI1, GFI1B, GLI1, GLI2, GLI3, GLI4, GLIS1, GLIS2, GLIS3, GMEB1, GMEB2, GPBP1, GPBP1L1, GRB7, GRHL1, GRHL2, GRHL3, GRSF1, GSC, GSC2, GSX1, GSX2, GTF2I, GTF2IRD1, GTF3A, GTF3C1, GTF3C2, GTF3C3, GTF3C4, GTF3C5, GZF1, HAND1, HAND2, HBP1, HDAC1, HDAC2, HDAC3, HDAC6, HDAC8, HDLBP, HDX, HELT, HELZ, HES1, HES2, HES3, HES4, HES5, HES6, HES7, HESX1, HEXIM1, HEXIM2, HEY1, HEY2, HEYL, HHEX, HIC1, HIC2, HIF1A, HIF3A, HINFP, HIVEP1, HIVEP2, HIVEP3, HLF, HLX, HMBOX1, HMG20A, HMG20B, HMGA1, HMGA2, HMGB1, HMGB2, HMGB3, HMGB4, HMGXB3, HMGXB4, HMOX2, HMX1, HMX2, HMX3, HNF1A, HNF1B, HNF4A, HNF4G, HNRNPA0, HNRNPA1, HNRNPA1L2, HNRNPA2B1, HNRNPA3, HNRNPAB, HNRNPC, HNRNPCL1, HNRNPD, HNRNPDL, HNRNPF, HNRNPH1, HNRNPH2, HNRNPH3, HNRNPK, HNRNPL, HNRNPLL, HNRNPM, HNRNPR, HNRNPU, HNRNPUL1, HOMEZ, HOPX, HOXA1, HOXA10, HOXA11, HOXA13, HOXA2, HOXA3, HOXA4, HOXA5, HOXA6, HOXA7, HOXA9, HOXB1, HOXB13, HOXB2, HOXB3, HOXB4, HOXB5, HOXB6, HOXB7, HOXB8, HOXB9, HOXC10, HOXC11, HOXC12, HOXC13, HOXC4, HOXC5, HOXC6, HOXC8, HOXC9, HOXD1, HOXD10, HOXD11, HOXD12, HOXD13, HOXD3, HOXD4, HOXD8, HOXD9, HSF1, HSF2, HSF4, HSF5, HSFX1, HSFX2, HSFY1, HSFY2, HSP90AA1, HSP90AB1, HSP90B1, HSPA1B, HSPD1, HTATSF1, ID1, ID2, ID3, ID4, IFIH1, IFIT5, IGF2BP1, IGF2BP2, IGF2BP3, IKZF1, IKZF2, IKZF3, IKZF4, IKZF5, ILF2, ILF3, IMP3, IMPDH1, IMPDH2, INSM1, INSM2, IREB2, IRF1, IRF2, IRF3, IRF4, IRF5, IRF6, IRF7, IRF8, IRF9, IRX1, IRX2, IRX3, IRX4, IRX5, IRX6, ISL1, ISL2, ISX, JARID2, JAZF1, JDP2, JMJD6, JUN, JUNB, JUND, JUP, KARS1, KAT7, KDM1A, KDM1B, KDM2A, KDM2B, KDM3A, KDM3B, KDM4A, KDM4B, KDM4C, KDM5A, KDM5B, KDM5C, KDM5D, KDM6A, KHDRBS1, KHDRBS2, KHDRBS3, KHSRP, KIN, KLF1, KLF10, KLF11, KLF12, KLF13, KLF14, KLF15, KLF16, KLF17, KLF2, KLF3, KLF4, KLF5, KLF6, KLF7, KLF8, KLF9, KRABD1, KRABD2, KRABD4, KRABD5, KRR1, L3MBTL1, L3MBTL3, L3MBTL4, LARP1, LARP1B, LARP4, LARP4B, LARP6, LARP7, LBX1, LBX2, LCOR, LCORL, LEF1, LEMD3, LENG9, LEUTX, LGTN, LHX1, LHX2, LHX3, LHX4, LHX5, LHX6, LHX8, LHX9, LIN28A, LIN28B, LMO3, LMO4, LMX1A, LMX1B, LRPPRC, LRRC47, LRRFIP1, LSM1, LSM10, LSM11, LSM2, LSM3, LSM4, LSM5, LSM6, LSM7, LUC7L, LUC7L2, LUC7L3, LYL1, LZTR1, LZTS1, LZTS2, LZTS3, MAEL, MAF, MAFA, MAFB, MAFF, MAFG, MAFK, MAGOH, MAGOHB, MARF1, MATR3, MAX, MAZ, MBD1, MBD2, MBD3, MBD4, MBD6, MBNL1, MBNL2, MBNL3, MCM3AP, MCTS1, MECOM, MECP2, MED1, MEF2A, MEF2B, MEF2C, MEF2D, MEIS1, MEIS2, MEIS3, MEOX1, MEOX2, MESP1, MESP2, MET, METTL1, METTL3, MEX3A, MEX3B, MEX3C, MEX3D, MGA, MIER1, MIER2, MIER3, MIF4GD, MITF, MIXL1, MKRN1, MKRN2, MKRN3, MKX, MLX, MLXIP, MLXIPL, MNT, MNX1, MOV10, MOV10L1, MPHOSPH6, MRM1, MRM3, MRPL1, MRPL12, MRPL16, MRPL20, MRPL21, MRPL23, MRPL28, MRPL3, MRPL44, MRPS17, MRPS5, MRPS6, MRPS7, MSC, MSGN1, MSI1, MSI2, MSL1, MSN, MSX1, MSX2, MTA1, MTA2, MTA3, MTDH, MTERF1, MTERF2, MTERF3, MTERF4, MTF1, MTHFSD, MTPAP, MXD1, MXD3, MXD4, MXI1, MYB, MYBL1, MYBL2, MYC, MYCL, MYCN, MYEF2, MYF5, MYF6, MYNN, MYOD1, MYOG, MYPOP, MYRF, MYRFL, MYT1, MYT1L, MZF1, N4BP3, NAA38, NABP1, NACC2, NAF1, NANOG, NANOGNB, NANOGP8, NCBP1, NCBP2, NCBP2L, NCOA1, NCOA2, NCOA3, NCOR1, NCOR2, NEIL3, NELFE, NEUROD1, NEUROD2, NEUROD4, NEUROD6, NEUROG1, NEUROG2, NEUROG3, NFAT5, NFATC1, NFATC2, NFATC3, NFATC4, NFE2, NFE2L1, NFE2L2, NFE2L3, NFIA, NFIB, NFIC, NFIL3, NFIX, NFKB1, NFKB2, NFX1, NFXL1, NFYA, NFYB, NFYC, NHLH1, NHLH2, NHP2, NIFK, NIP7, NKX1-1, NKX1-2, NKX2-1, NKX2-2, NKX2-3, NKX2-4, NKX2-5, NKX2-6, NKX2-8, NKX3-1, NKX3-2, NKX6-1, NKX6-2, NKX6-3, NOBOX, NOL12, NOL6, NOL8, NOL9, NOM1, NONO, NOP10, NOP14, NOP2, NOP56, NOP58, NOP9, NOTCH1, NOTO, NOVA1, NOVA2, NPAS1, NPAS2, NPAS3, NPAS4, NPAT, NPM1, NR0B1, NR0B2, NR1D1, NR1D2, NR1H2, NR1H3, NR1H4, NR1I2, NR1I3, NR2C1, NR2C2, NR2E1, NR2E3, NR2F1, NR2F2, NR2F6, NR3C1, NR3C2, NR4A1, NR4A2, NR4A3, NR5A1, NR5A2, NR6A1, NRF1, NRL, NSD2, NSRP1, NSUN2, NSUN4, NSUN5, NSUN6, NUCLEOLIN, NUDT1, NUDT16, NUDT16L1, NUDT21, NUDT4, NUDT5, NUFIP1, NUFIP2, NUP42, NXF1, OAS1, OAS3, OLIG1, OLIG2, OLIG3, ONECUT1, ONECUT2, ONECUT3, OSR1, OSR2, OTP, OTX1, OTX2, OVOL1, OVOL2, OVOL3, PABPC1, PABPC1L, PABPC1L2A, PABPC1L2B, PABPC3, PABPC4, PABPC4L, PABPC5, PABPN1, PABPN1L, PAIP1, PAN3, PAPOLA, PAPOLG, PARK7, PARN, PARP1, PARP10, PARP12, PARP14, PATL1, PATZ1, PAX1, PAX2, PAX3, PAX4, PAX5, PAX6, PAX7, PAX8, PAX9, PAXBP1, PBRM1, PBX1, PBX2, PBX3, PBX4, PCBP1, PCBP2, PCBP3, PCBP4, PDCD11, PDCD4, PDF, PDX1, PEG3, PGBD1, PGR, PHAX, PHF20, PHOX2A, PHOX2B, PHTF1, PHTF2, PIAS1, PIAS2, PIAS3, PIAS4, PINX1, PITX1, PITX2, PITX3, PKNOX1, PKNOX2, PLAG1, PLAGL1, PLAGL2, PMS1, PNO1, PNPT1, POGK, POGZ, POLDIP3, POLR2G, POP4, POU1F1, POU2F1, POU2F2, POU2F3, POU3F1, POU3F2, POU3F3, POU3F4, POU4F1, POU4F2, POU4F3, POU5F1, POU5F1B, POU5F2, POU6F1, POU6F2, PPARA, PPARD, PPARG, PPARGC1A, PPARGC1B, PPIE, PPIL4, PPP1R10, PPP1R8, PPRC1, PRDM1, PRDM10, PRDM12, PRDM13, PRDM14, PRDM15, PRDM16, PRDM2, PRDM4, PRDM5, PRDM8, PRDM9, PRKCSH, PRKRA, PRKRIP1, PROP1, PROX1, PROX2, PRPF3, PRPF31, PRPF8, PRR3, PRRX1, PRRX2, PSIP1, PSMA1, PSMA6, PSPC1, PTBP1, PTBP2, PTBP3, PTCD1, PTCD3, PTF1A, PUF60, PUM1, PUM2, PUM3, PURA, PURB, PURG, PUS7, PUS7L, PYM1, QKI, RABGEF1, RAE1, RAI1, RALY, RALYL, RAMAC, RANBP2, RARA, RARB, RARG, RARS1, RAVER1, RAVER2, RAX, RAX2, RB1, RBAK, RBFOX1, RBFOX2, RBL1, RBL2, RBM10, RBM11, RBM12, RBM12B, RBM14, RBM15, RBM15B, RBM17, RBM18, RBM19, RBM20, RBM22, RBM23, RBM24, RBM25, RBM26, RBM27, RBM28, RBM3, RBM33, RBM34, RBM38, RBM39, RBM4, RBM41, RBM42, RBM43, RBM44, RBM45, RBM46, RBM47, RBM48, RBM4B, RBM5, RBM6, RBM7, RBM8A, RBMS1, RBMS2, RBMS3, RBMX, RBMX2, RBMXL1, RBMXL2, RBMXL3, RBMY1A1, RBMY1B, RBMY1D, RBMY1E, RBMY1F, RBMY1J, RBPJ, RBPJL, RBPMS, RBPMS2, RC3H1, RC3H2, RCAN2, RCOR1, RCOR2, RCOR3, RDM1, REL, RELA, RELB, REPIN1, RERE, REST, REXO4, RFX1, RFX2, RFX3, RFX4, RFX5, RFX6, RFX7, RFX8, RFXANK, RFXAP, RHOXF1, RHOXF2, RHOXF2B, RLF, RNASEH1, RNASEH2A, RNASET2, RNF113A, RNF113B, RNH1, RNMT, RNPC3, RNPS1, RO60, RORA, RORB, RORC, RPF1, RPL10, RPL10A, RPL11, RPL12, RPL13, RPL14, RPL15, RPL18, RPL18A, RPL19, RPL21, RPL22, RPL23, RPL23A, RPL24, RPL26, RPL27A, RPL28, RPL29, RPL3, RPL30, RPL31, RPL34, RPL35, RPL35A, RPL38, RPL39, RPL4, RPL5, RPL6, RPL7, RPL7A, RPL8, RPL9, RPLP0, RPLP1, RPLP2, RPP14, RPP25, RPS11, RPS13, RPS14, RPS15, RPS15A, RPS16, RPS18, RPS2, RPS20, RPS25, RPS26, RPS3, RPS3A, RPS4X, RPS4Y1, RPS4Y2, RPS5, RPS7, RPS9, RPUSD2, RREB1, RRP7A, RRP9, RSL1D1, RTCA, RUNX1, RUNX2, RUNX3, RXRA, RXRB, RXRG, SAFB, SAFB2, SALL1, SALL4, SAMD14, SAMD4A, SAMD4B, SAMHD1, SARNP, SART1, SART3, SATB1, SATB2, SBDS, SCAF1, SCAF4, SCAF8, SCAND1, SCAND3, SCRT1, SCRT2, SCX, SEBOX, SETD1A, SETD1B, SETDB1, SETDB2, SF1, SF3A1, SF3B4, SF3B6, SFMBT2, SFPQ, SFSWAP, SHOX, SHOX2, SIM1, SIM2, SIX1, SIX2, SIX3, SIX4, SIX5, SIX6, SKI, SKIDA1, SKIL, SKOR1, SKOR2, SLBP, SLC2A4RG, SLC3A2, SLIRP, SLTM, SMAD1, SMAD2, SMAD3, SMAD4, SMAD5, SMAD6, SMAD7, SMAD9, SMARCA4, SMARCAL1, SMARCC1, SMARCC2, SMARCE1, SMN2, SMNDC1, SNAI1, SNAI2, SNAI3, SNAPC4, SNRNP35, SNRNP70, SNRPA, SNRPA1, SNRPB, SNRPB2, SNRPC, SNRPD1, SNRPD2, SNRPD3, SNRPE, SNRPF, SNRPG, SNRPN, SNU13, SOHLH1, SOHLH2, SON, SOX1, SOX10, SOX11, SOX12, SOX13, SOX14, SOX15, SOX17, SOX18, SOX2, SOX21, SOX3, SOX30, SOX4, SOX5, SOX6, SOX7, SOX8, SOX9, SP1, SP100, SP110, SP140, SP140L, SP2, SP3, SP4, SP5, SP6, SP7, SP8, SP9, SPDEF, SPEN, SPI1, SPIB, SPIC, SPZ1, SRA1, SRBD1, SREBF1, SREBF2, SREK1, SRF, SRP14, SRP19, SRP54, SRP68, SRP72, SRP9, SRRM1, SRRM2, SRRT, SRSF1, SRSF10, SRSF11, SRSF12, SRSF2, SRSF3, SRSF4, SRSF5, SRSF6, SRSF7, SRSF8, SRSF9, SRY, SSB, SSRP1, ST18, STAT1, STAT2, STAT3, STAT4, STAT5A, STAT5B, STAT6, STAU1, STRBP, SUB1, SUGP1, SUGP2, SUPT6H, SUPV3L1, SURF6, SYNCRIP, SYNJ1, SYNJ2, TAF1, TAF15, TAF4, TAF9, TAF9B, TAL1, TAL2, TARBP1, TARDBP, TBP, TBPL1, TBPL2, TBR1, TBX1, TBX10, TBX15, TBX18, TBX19, TBX2, TBX20, TBX21, TBX22, TBX3, TBX4, TBX5, TBX6, TBXT, TCF12, TCF15, TCF19, TCF20, TCF21, TCF23, TCF24, TCF25, TCF3, TCF4, TCF7, TCF7L1, TCF7L2, TCFL5, TDRD10, TDRD7, TDRKH, TEAD1, TEAD2, TEAD3, TEAD4, TEF, TEP1, TFAM, TFAP2A, TFAP2B, TFAP2C, TFAP2D, TFAP2E, TFAP4, TFB1M, TFCP2, TFCP2L1, TFDP1, TFDP2, TFDP3, TFE3, TFEB, TFEC, TFRC, TGIF1, TGIF2, TGIF2LX, TGIF2LY, THAP1, THG1L, THOC1, THOC2, THOC3, THOC5, THOC6, THOC7, THRA, THRB, THUMPD1, THUMPD2, THUMPD3, TIA1, TIAL1, TIMM50, TIPARP, TLR2, TLX1, TLX2, TLX3, TMEM63A, TNFAIP3, TNRC6A, TOE1, TOP3A, TOX, TOX2, TOX3, TOX4, TP53, TP63, TP73, TPR, TPRX1, TRA2A, TRA2B, TRERF1, TRIM28, TRMT1, TRMT11, TRMT1L, TRMT2A, TRMT44, TRMU, TRNAU1AP, TRNT1, TRPS1, TRUB1, TSC22D1, TSC22D2, TSC22D3, TSC22D4, TSHZ1, TSHZ2, TSHZ3, TSN, TSNAX, TST, TTC14, TUB, TUBB4B, TULP1, TULP2, TULP3, TULP4, TUT1, TWIST1, TWIST2, TYMS, U2AF1, U2AF1L4, U2AF2, U2SURP, UBP1, UBR5, UBTF, UBTFL1, UHMK1, UHRF1, UNCX, UNK, UNKL, UPF1, UPF2, UPF3A, UPF3B, USF1, USF2, USF3, VAX1, VAX2, VDR, VENTX, VEZF1, VIM, VPS72, VSX1, VSX2, WDHD1, WIZ, WRAP53, WT1, XBP1, XPO1, XPO5, XRCC5, XRCC6, XRN1, YAP1, YARS1, YARS2, YBX1, YBX2, YBX3, YTHDC1, YTHDC2, YTHDF1, YTHDF2, YTHDF3, YWHAB, YWHAZ, YY1, YY2, ZBED1, ZBED2, ZBED3, ZBED4, ZBED5, ZBED6, ZBTB1, ZBTB10, ZBTB11, ZBTB12, ZBTB14, ZBTB16, ZBTB17, ZBTB18, ZBTB2, ZBTB20, ZBTB21, ZBTB22, ZBTB24, ZBTB25, ZBTB26, ZBTB3, ZBTB32, ZBTB33, ZBTB34, ZBTB35, ZBTB37, ZBTB38, ZBTB39, ZBTB4, ZBTB40, ZBTB41, ZBTB42, ZBTB43, ZBTB44, ZBTB45, ZBTB46, ZBTB47, ZBTB48, ZBTB49, ZBTB5, ZBTB6, ZBTB7A, ZBTB7B, ZBTB7C, ZBTB8A, ZBTB8B, ZBTB9, ZC3H10, ZC3H11A, ZC3H12A, ZC3H12B, ZC3H12C, ZC3H12D, ZC3H13, ZC3H14, ZC3H15, ZC3H18, ZC3H3, ZC3H4, ZC3H6, ZC3H7A, ZC3H7B, ZC3H8, ZC3HAV1, ZC3HAV1L, ZCCHC17, ZCCHC4, ZCRB1, ZEB1, ZEB2, ZFAND5, ZFAND6, ZFAT, ZFHX2, ZFHX3, ZFHX4, ZFP1, ZFP14, ZFP2, ZFP28, ZFP3, ZFP30, ZFP36, ZFP36L1, ZFP36L2, ZFP37, ZFP41, ZFP42, ZFP57, ZFP62, ZFP64, ZFP69, ZFP69B, ZFP82, ZFP90, ZFP91, ZFP92, ZFPM1, ZFPM2, ZFR, ZFR2, ZFX, ZFY, ZGLP1, ZGPAT, ZHX1, ZHX2, ZHX3, ZIC1, ZIC2, ZIC3, ZIC4, ZIC5, ZIK1, ZIM2, ZIM3, ZKSCAN1, ZKSCAN2, ZKSCAN3, ZKSCAN4, ZKSCAN5, ZKSCAN7, ZKSCAN8, ZMAT1, ZMAT3, ZMAT5, ZMIZ1, ZMIZ2, ZNF10, ZNF100, ZNF101, ZNF106, ZNF107, ZNF112, ZNF114, ZNF117, ZNF12, ZNF121, ZNF124, ZNF132, ZNF133, ZNF134, ZNF135, ZNF136, ZNF138, ZNF14, ZNF140, ZNF141, ZNF142, ZNF143, ZNF146, ZNF148, ZNF154, ZNF155, ZNF157, ZNF16, ZNF160, ZNF165, ZNF169, ZNF17, ZNF174, ZNF175, ZNF177, ZNF18, ZNF180, ZNF181, ZNF182, ZNF184, ZNF189, ZNF19, ZNF195, ZNF197, ZNF2, ZNF20, ZNF200, ZNF202, ZNF205, ZNF207, ZNF208, ZNF211, ZNF212, ZNF213, ZNF214, ZNF215, ZNF217, ZNF219, ZNF22, ZNF221, ZNF222, ZNF223, ZNF224, ZNF225, ZNF226, ZNF227, ZNF229, ZNF23, ZNF230, ZNF232, ZNF233, ZNF234, ZNF235, ZNF236, ZNF239, ZNF24, ZNF248, ZNF25, ZNF250, ZNF251, ZNF253, ZNF254, ZNF256, ZNF257, ZNF26, ZNF260, ZNF263, ZNF264, ZNF266, ZNF267, ZNF268, ZNF273, ZNF274, ZNF275, ZNF276, ZNF277, ZNF28, ZNF280A, ZNF280B, ZNF280C, ZNF280D, ZNF281, ZNF282, ZNF283, ZNF284, ZNF285, ZNF286A, ZNF287, ZNF292, ZNF296, ZNF3, ZNF30, ZNF300, ZNF302, ZNF304, ZNF311, ZNF316, ZNF317, ZNF319, ZNF32, ZNF320, ZNF322, ZNF324, ZNF324B, ZNF329, ZNF331, ZNF333, ZNF334, ZNF335, ZNF337, ZNF33A, ZNF33B, ZNF34, ZNF341, ZNF343, ZNF345, ZNF346, ZNF347, ZNF35, ZNF350, ZNF354A, ZNF354B, ZNF354C, ZNF358, ZNF362, ZNF366, ZNF367, ZNF37A, ZNF382, ZNF383, ZNF384, ZNF391, ZNF394, ZNF395, ZNF396, ZNF397, ZNF398, ZNF404, ZNF407, ZNF408, ZNF41, ZNF410, ZNF414, ZNF415, ZNF416, ZNF417, ZNF418, ZNF419, ZNF420, ZNF423, ZNF425, ZNF426, ZNF428, ZNF429, ZNF43, ZNF430, ZNF431, ZNF432, ZNF433, ZNF436, ZNF438, ZNF439, ZNF44, ZNF440, ZNF441, ZNF442, ZNF443, ZNF444, ZNF445, ZNF446, ZNF449, ZNF45, ZNF451, ZNF454, ZNF460, ZNF461, ZNF462, ZNF467, ZNF468, ZNF469, ZNF470, ZNF471, ZNF473, ZNF474, ZNF479, ZNF48, ZNF480, ZNF483, ZNF484, ZNF485, ZNF486, ZNF487, ZNF488, ZNF490, ZNF491, ZNF492, ZNF493, ZNF496, ZNF497, ZNF500, ZNF501, ZNF502, ZNF506, ZNF507, ZNF510, ZNF511, ZNF512, ZNF512B, ZNF513, ZNF514, ZNF516, ZNF517, ZNF518A, ZNF518B, ZNF519, ZNF521, ZNF524, ZNF525, ZNF526, ZNF527, ZNF528, ZNF529, ZNF530, ZNF532, ZNF534, ZNF536, ZNF540, ZNF541, ZNF543, ZNF544, ZNF546, ZNF547, ZNF548, ZNF549, ZNF550, ZNF551, ZNF552, ZNF554, ZNF555, ZNF556, ZNF557, ZNF558, ZNF559, ZNF560, ZNF561, ZNF562, ZNF563, ZNF564, ZNF565, ZNF566, ZNF567, ZNF568, ZNF569, ZNF57, ZNF570, ZNF571, ZNF572, ZNF573, ZNF574, ZNF575, ZNF576, ZNF577, ZNF578, ZNF579, ZNF580, ZNF581, ZNF582, ZNF583, ZNF584, ZNF585A, ZNF585B, ZNF586, ZNF587, ZNF587B, ZNF589, ZNF592, ZNF593, ZNF594, ZNF595, ZNF596, ZNF597, ZNF598, ZNF599, ZNF600, ZNF605, ZNF606, ZNF607, ZNF608, ZNF609, ZNF610, ZNF611, ZNF613, ZNF614, ZNF615, ZNF616, ZNF618, ZNF619, ZNF620, ZNF621, ZNF623, ZNF624, ZNF625, ZNF626, ZNF627, ZNF628, ZNF629, ZNF630, ZNF638, ZNF639, ZNF641, ZNF644, ZNF646, ZNF648, ZNF649, ZNF652, ZNF653, ZNF654, ZNF655, ZNF658, ZNF66, ZNF660, ZNF662, ZNF664, ZNF665, ZNF667, ZNF668, ZNF669, ZNF670, ZNF671, ZNF672, ZNF674, ZNF675, ZNF676, ZNF677, ZNF678, ZNF679, ZNF680, ZNF681, ZNF682, ZNF683, ZNF684, ZNF687, ZNF688, ZNF689, ZNF69, ZNF691, ZNF692, ZNF695, ZNF696, ZNF697, ZNF699, ZNF7, ZNF70, ZNF700, ZNF701, ZNF704, ZNF705A, ZNF705B, ZNF705D, ZNF705G, ZNF706, ZNF707, ZNF708, ZNF709, ZNF71, ZNF710, ZNF711, ZNF713, ZNF714, ZNF716, ZNF717, ZNF718, ZNF721, ZNF724, ZNF726, ZNF727, ZNF728, ZNF729, ZNF730, ZNF732, ZNF735, ZNF736, ZNF737, ZNF738, ZNF74, ZNF740, ZNF746, ZNF747, ZNF749, ZNF750, ZNF75A, ZNF75D, ZNF76, ZNF761, ZNF763, ZNF764, ZNF765, ZNF766, ZNF768, ZNF77, ZNF770, ZNF771, ZNF772, ZNF773, ZNF774, ZNF775, ZNF776, ZNF777, ZNF778, ZNF780A, ZNF780B, ZNF782, ZNF783, ZNF784, ZNF785, ZNF786, ZNF787, ZNF789, ZNF79, ZNF790, ZNF791, ZNF792, ZNF793, ZNF799, ZNF8, ZNF80, ZNF800, ZNF804A, ZNF804B, ZNF805, ZNF808, ZNF81, ZNF813, ZNF814, ZNF816, ZNF821, ZNF823, ZNF827, ZNF829, ZNF83, ZNF830, ZNF831, ZNF835, ZNF836, ZNF837, ZNF839, ZNF84, ZNF841, ZNF843, ZNF844, ZNF845, ZNF846, ZNF85, ZNF850, ZNF852, ZNF853, ZNF860, ZNF862, ZNF865, ZNF875, ZNF878, ZNF879, ZNF880, ZNF883, ZNF888, ZNF891, ZNF90, ZNF91, ZNF92, ZNF93, ZNF98, ZNF99, ZRANB2, ZRSR2, ZSCAN1, ZSCAN10, ZSCAN12, ZSCAN16, ZSCAN18, ZSCAN2, ZSCAN20, ZSCAN21, ZSCAN22, ZSCAN23, ZSCAN25, ZSCAN26, ZSCAN29, ZSCAN30, ZSCAN31, ZSCAN32, ZSCAN4, ZSCAN5A, ZSCAN5B, ZSCAN5C, ZSCAN9, ZUP1, ZXDA, ZXDB, ZXDC, ZZZ3
